Paper: PMC8261504 (part 178 of 183)
Source: Rummagene, which extracts columns of genes from supplementary tables. Genes are given as human symbols even where the study used another organism, and not in the table's order.

Column: ADVS-8-2101458-s006.xlsx-S_Table_8_1_TCGA-Unnamed_1100
Caption: Supporting Table 8.1  Click here for additional data file
Genes (20): ADAR, AGPAT4, AMPD3, ANXA13, BCL7B, C1S, C21orf91, FDX1, GALC, GLIPR1, GNLY, GTF2A1, IFNGR2, KCNA5, LMO7, ORC4, TFB2M, TGOLN2, TOP2A, VAPA

Column: ADVS-8-2101458-s006.xlsx-S_Table_8_1_TCGA-Unnamed_1101
Caption: Supporting Table 8.1  Click here for additional data file
Genes (19): ABTB3, BLTP2, CCL28, CD52, COL9A1, FBXO3, HOXA11, IL10RA, KHSRP, KIF1B, MIEF1, NCKAP1L, NDUFS6, POLR2K, PSMA4, RHEB, SLC5A3, WIPI1, ZRANB3

Column: ADVS-8-2101458-s006.xlsx-S_Table_8_1_TCGA-Unnamed_1102
Caption: Supporting Table 8.1  Click here for additional data file
Genes (20): AKIRIN1, CCL11, CERS6, CST8, E2F1, ELOVL3, GJB1, HNRNPU, KCNE2, KRTAP19-6, PLA2R1, PLIN4, POMC, PTX3, R3HDM1, RAB23, RBPJ, ROCK1, STIM1, ULBP1

Column: ADVS-8-2101458-s006.xlsx-S_Table_8_1_TCGA-Unnamed_1103
Caption: Supporting Table 8.1  Click here for additional data file
Genes (20): CCT8, CD300A, CLIC6, DCP2, DOCK2, EGR3, EWSR1, GALNT2, HTR2A, IDH1, KRTAP7-1, LHX6, LMAN1, LRP10, LTBP2, NSFL1C, RABEP1, TIMM23, TOM1L2, TSPAN5

Column: ADVS-8-2101458-s006.xlsx-S_Table_8_1_TCGA-Unnamed_1104
Caption: Supporting Table 8.1  Click here for additional data file
Genes (20): ANGPT1, C2CD2, COMMD3, CYB561D2, EGLN2, HNRNPC, HPRT1, LRRFIP1, MIER1, MPV17L, NEMP1, PLPP2, PPP1R36, PTBP2, RIMS1, RIPPLY3, SCN1B, SLC6A1, SQSTM1, STEAP2

Column: ADVS-8-2101458-s006.xlsx-S_Table_8_1_TCGA-Unnamed_1105
Caption: Supporting Table 8.1  Click here for additional data file
Genes (19): AMMECR1, ANKRD17, DPYSL2, IGSF5, LYNX1, MTMR2, NDEL1, NPHP1, OFD1, PNPLA8, PODNL1, RANBP1, SDHAF3, SH3YL1, TBX20, TTC16, TYMP, ZBTB21, ZFAND2A

Column: ADVS-8-2101458-s006.xlsx-S_Table_8_1_TCGA-Unnamed_1106
Caption: Supporting Table 8.1  Click here for additional data file
Genes (19): ALG6, ARHGAP18, CCL2, CHRNA3, DNAJC15, ERG28, KIF18A, MT1H, MYB, PLGRKT, RAD51AP1, S100B, SF3B1, SLC31A1, TRIM3, USP25, WFS1, ZFAND4, ZNF296

Column: ADVS-8-2101458-s006.xlsx-S_Table_8_1_TCGA-Unnamed_1107
Caption: Supporting Table 8.1  Click here for additional data file
Genes (19): AMOTL1, BOP1, C9orf152, DAP3, DRG2, IRF4, MOCOS, P2RY10, PEX1, RAB3A, RNASEH2B, ROM1, RUFY3, SLC10A4, SLC25A40, SLK, UBASH3A, WARS2, ZNF649

Column: ADVS-8-2101458-s006.xlsx-S_Table_8_1_TCGA-Unnamed_1108
Caption: Supporting Table 8.1  Click here for additional data file
Genes (19): ARPP21, CLBA1, FUS, GCLM, GGA1, KCNH5, LMX1B, LRRC4C, MEGF6, MYB, PDE9A, PEX6, SMC5, SNX3, ST13, TYRO3, VPS37B, VPS37C, YES1

Column: ADVS-8-2101458-s006.xlsx-S_Table_8_1_TCGA-Unnamed_1109
Caption: Supporting Table 8.1  Click here for additional data file
Genes (20): ACOX3, ANAPC13, CDH1, CFAP119, CIZ1, CKAP5, CRYAA, CTSD, EWSR1, GOLGA8B, HNRNPAB, HSCB, LYSMD2, NOP56, PTGR1, SP2, TJP1, TLN1, TSC22D2, WT1

Column: ADVS-8-2101458-s006.xlsx-S_Table_8_1_TCGA-Unnamed_1110
Caption: Supporting Table 8.1  Click here for additional data file
Genes (18): C2orf69, CYP11A1, CYTIP, DNAJC9, EIF5, HPGDS, METTL2B, MYO1D, NDUFAB1, PIGF, PLAGL1, PWP2, RRP7A, SLC6A2, SQSTM1, TEN1, TESK2, WNT4

Column: ADVS-8-2101458-s006.xlsx-S_Table_8_1_TCGA-Unnamed_1111
Caption: Supporting Table 8.1  Click here for additional data file
Genes (20): ASIC1, BMP2K, CCDC69, CPA4, DOCK8, DSG2, EN2, GCLM, HIGD1A, KRTAP10-8, MCM6, MSGN1, MYO1H, PPAT, PRKCZ, PSMD3, RPL14, TCN2, TDP2, ZBTB14

Column: ADVS-8-2101458-s006.xlsx-S_Table_8_1_TCGA-Unnamed_1112
Caption: Supporting Table 8.1  Click here for additional data file
Genes (20): AKR1B10, DOP1A, DST, EPHA5, HAUS3, HOXD4, KRAS, KRTAP10-12, MELK, MOK, MYO5B, NDUFB8, NFATC1, NFYA, PDPK1, PKNOX2, RNF185, TLR3, TM6SF1, ZIC2

Column: ADVS-8-2101458-s006.xlsx-S_Table_8_1_TCGA-Unnamed_1113
Caption: Supporting Table 8.1  Click here for additional data file
Genes (20): ATP11A, BFSP1, C9orf72, CAND1, CAPN6, CNOT6L, CORO1C, DNAAF1, DPH7, EIF2B5, FBXO34, GET3, LIMD1, LIMK2, NPAS1, PCBP3, POLR3F, RAB3GAP2, RBPJ, SLC48A1

Column: ADVS-8-2101458-s006.xlsx-S_Table_8_1_TCGA-Unnamed_1114
Caption: Supporting Table 8.1  Click here for additional data file
Genes (18): CDC25A, COL6A1, COX15, CYP4A11, DDX39A, EBAG9, EBI3, ERO1B, FOXA3, MECP2, NR1D1, PGM5, PI4KA, POLR3D, PPP1R21, S100A4, TOM1, ZNF37A

Column: ADVS-8-2101458-s006.xlsx-S_Table_8_1_TCGA-Unnamed_1115
Caption: Supporting Table 8.1  Click here for additional data file
Genes (20): APOL6, CARM1, COL6A2, DUSP10, GCGR, GLIPR2, ING3, KLHL23, KRCC1, MOB3A, MS4A15, NEFM, PPP2CB, RNF24, RPP40, STIM1, TNFRSF10B, TOB1, TOLLIP, WDR7

Column: ADVS-8-2101458-s006.xlsx-S_Table_8_1_TCGA-Unnamed_1116
Caption: Supporting Table 8.1  Click here for additional data file
Genes (20): ADCY9, ADRB2, DRAM1, FHDC1, FOXF1, H1-0, HYOU1, IGFBP3, INTS7, LBX1, LIPI, OPN3, PPP2R5D, PUS7L, RANBP2, RBBP4, RPS6KA5, SFRP2, SLC8A1, URB2

Column: ADVS-8-2101458-s006.xlsx-S_Table_8_1_TCGA-Unnamed_1117
Caption: Supporting Table 8.1  Click here for additional data file
Genes (20): AKNA, APOBEC3D, GSC, HUWE1, IKZF1, MATR3, MSL3, MYL3, PAX6, PRRX2, PSD3, RPN2, SETD5, SLCO3A1, TMPRSS15, TNN, TP53INP2, TRAK2, WDR47, ZNF395

Column: ADVS-8-2101458-s006.xlsx-S_Table_8_1_TCGA-Unnamed_1118
Caption: Supporting Table 8.1  Click here for additional data file
Genes (20): ANO6, ARMC6, BBS1, BDNF, CDHR1, GSR, H2AX, H2AZ2, HMGB1, JKAMP, KHSRP, KLHL17, NME7, NOL8, SKA1, SLC12A2, SMDT1, STARD3, URB1, ZBTB8A

Column: ADVS-8-2101458-s006.xlsx-S_Table_8_1_TCGA-Unnamed_1119
Caption: Supporting Table 8.1  Click here for additional data file
Genes (19): ARRDC1, BIN3, COL2A1, FRMPD1, GRAMD4, JUNB, LIMCH1, LPAR4, LRGUK, NET1, RHOT1, S100G, SC5D, SLC19A1, SMC4, TCP10L, TNFRSF9, USP17L2, WIPF2

Column: ADVS-8-2101458-s006.xlsx-S_Table_8_1_TCGA-Unnamed_1120
Caption: Supporting Table 8.1  Click here for additional data file
Genes (17): CHST15, CLDN14, CSF1, CYSTM1, EIF4A1, FCER2, IFI44, ITGB3BP, MEF2C, NCAPH2, NID1, OSBPL3, PIP4K2C, PRPF19, SUN1, TMEFF1, VAX2

Column: ADVS-8-2101458-s006.xlsx-S_Table_8_1_TCGA-Unnamed_1121
Caption: Supporting Table 8.1  Click here for additional data file
Genes (18): ADA2, ARL5A, ATP6V0A2, CERS2, IDE, IDH3B, LGR4, MDP1, NRP2, POLR1C, RAB9B, RBM4, RIBC2, SELENOT, SNX2, TFF2, TIMELESS, TMEM231

Column: ADVS-8-2101458-s006.xlsx-S_Table_8_1_TCGA-Unnamed_1122
Caption: Supporting Table 8.1  Click here for additional data file
Genes (19): ADAP2, AKAP11, ALX1, ARG2, ARHGAP22, C1QBP, CCDC90B, CFAP95, ESS2, H3C8, NOPCHAP1, NUP35, PIAS3, PTDSS2, PTPRN, RANGAP1, RNF2, TMPRSS3, ZNHIT3

Column: ADVS-8-2101458-s006.xlsx-S_Table_8_1_TCGA-Unnamed_1123
Caption: Supporting Table 8.1  Click here for additional data file
Genes (19): AHNAK2, ARHGAP9, CBS, CGAS, CLXN, COL4A1, FAAH, FAR1, GLI2, IFT46, PFKFB2, POLR3GL, PRKAR1A, RER1, RIPOR1, SLC25A1, STRN, TBX1, TTF2

Column: ADVS-8-2101458-s006.xlsx-S_Table_8_1_TCGA-Unnamed_1124
Caption: Supporting Table 8.1  Click here for additional data file
Genes (19): AHR, ARL6IP5, ATRX, CAMK2G, CELSR3, F2RL1, FOXK2, HTR2A, IFRD2, IL6R, KRTAP10-1, LRRC71, MBTD1, MPPED1, PIK3C2B, PRAME, RFNG, TFAP2B, TREM2

Column: ADVS-8-2101458-s006.xlsx-S_Table_8_1_TCGA-Unnamed_1125
Caption: Supporting Table 8.1  Click here for additional data file
Genes (18): ADRM1, AMPH, ATP6AP2, CDKN1B, DHX33, DRD2, DUSP19, HTR7, HTRA2, MN1, PTPN11, RALBP1, RPS25, SELENOS, SLC35C1, SMARCB1, SPATS2L, TBCE

Column: ADVS-8-2101458-s006.xlsx-S_Table_8_1_TCGA-Unnamed_1126
Caption: Supporting Table 8.1  Click here for additional data file
Genes (18): B4GALNT2, BAIAP3, BRAT1, CNOT2, DDX21, DLST, EIF1AY, GBP6, ITPKB, LYRM4, MAP2K1, MSL2, OR5P2, PITPNB, SYNGR3, THBS1, TRAPPC5, TRIM13

Column: ADVS-8-2101458-s006.xlsx-S_Table_8_1_TCGA-Unnamed_1127
Caption: Supporting Table 8.1  Click here for additional data file
Genes (17): ANO1, DDX1, EEA1, EXO5, FGF17, FOXJ2, IFIT1, LMNB2, LMO4, MELTF, MOSPD2, NIPSNAP1, NOTCH1, NPRL2, RRM1, SEC31A, SFRP5

Column: ADVS-8-2101458-s006.xlsx-S_Table_8_1_TCGA-Unnamed_1128
Caption: Supporting Table 8.1  Click here for additional data file
Genes (18): CYC1, FCER1G, G3BP1, H4C11, IDH1, MCM2, MFSD6, MTR, MYCBP, MYH6, NCCRP1, SDHAF1, SEC14L3, ST3GAL2, TBX1, TGM2, UQCR11, ZNF84

Column: ADVS-8-2101458-s006.xlsx-S_Table_8_1_TCGA-Unnamed_1129
Caption: Supporting Table 8.1  Click here for additional data file
Genes (18): APMAP, ARFGEF2, CTSC, DHX15, DUSP18, GJD2, GNAQ, GPATCH2L, HNRNPH1, LAMTOR1, MTAP, NFKBIA, NSA2, RGS6, TRIM17, TYROBP, UBAP2L, VANGL2

Column: ADVS-8-2101458-s006.xlsx-S_Table_8_1_TCGA-Unnamed_1130
Caption: Supporting Table 8.1  Click here for additional data file
Genes (18): CBFB, CTSZ, DNTTIP1, DPP6, GADD45GIP1, GET4, LDLRAP1, MED4, MRPL42, NAA10, PIK3IP1, PLPP4, REEP1, SLC31A1, SUV39H1, TRADD, UFC1, USP10

Column: ADVS-8-2101458-s006.xlsx-S_Table_8_1_TCGA-Unnamed_1131
Caption: Supporting Table 8.1  Click here for additional data file
Genes (19): ALDH3A2, AP2A2, BCL2L11, CCL5, FGF13, FYN, GLMN, GPR62, GPR65, GPX7, NSUN3, RIMBP3, SLC25A13, SVEP1, TIMP3, TPX2, USP20, ZNF277, ZNF75D

Column: ADVS-8-2101458-s006.xlsx-S_Table_8_1_TCGA-Unnamed_1132
Caption: Supporting Table 8.1  Click here for additional data file
Genes (17): APOL4, ASAP1, BAD, CD180, CRPPA, GPAA1, HNRNPDL, LPGAT1, MOXD1, NLRP6, PVR, RBPJ, TAFA4, THAP12, TMEM68, VAMP4, VPS41

Column: ADVS-8-2101458-s006.xlsx-S_Table_8_1_TCGA-Unnamed_1133
Caption: Supporting Table 8.1  Click here for additional data file
Genes (18): ADORA2A, AP2M1, APOL2, CACNA1G, CDH8, CLTCL1, HDAC1, METTL13, RAC1, RCAN1, RILPL1, RNASEK, SAC3D1, SEC11C, SMC2, TCEAL9, UCHL3, UQCR10

Column: ADVS-8-2101458-s006.xlsx-S_Table_8_1_TCGA-Unnamed_1134
Caption: Supporting Table 8.1  Click here for additional data file
Genes (18): ABCC1, ATP5MC3, CCNO, CENPV, EEF1AKMT2, LONRF3, METRNL, METTL6, MFNG, MTHFS, NUCLEOLIN, NUP54, POLR2J, SHC3, TIMM9, TMEM52, UBB, UPB1

Column: ADVS-8-2101458-s006.xlsx-S_Table_8_1_TCGA-Unnamed_1135
Caption: Supporting Table 8.1  Click here for additional data file
Genes (18): CD19, CNOT7, CRYBB3, DDIT4L, DOCK10, FOXM1, HRH4, IFNG, IKBIP, INTS15, KISS1R, LARP1, PEF1, PLA2G6, PRPS2, TTC23L, UROS, ZNF141

Column: ADVS-8-2101458-s006.xlsx-S_Table_8_1_TCGA-Unnamed_1136
Caption: Supporting Table 8.1  Click here for additional data file
Genes (17): CASP3, COL5A2, CPSF6, CRYBA4, DDX17, EFNB1, GGT7, ITGAV, LXN, NDFIP1, PSTPIP1, PTPN22, SLC25A14, SNRNP27, SRSF3, TYSND1, UBE3B

Column: ADVS-8-2101458-s006.xlsx-S_Table_8_1_TCGA-Unnamed_1137
Caption: Supporting Table 8.1  Click here for additional data file
Genes (18): AP1G1, CBX7, CTDSP1, CTNNA2, DACT1, EPHX2, FBLN2, GGCT, HNRNPL, IK, LRP6, NIPAL2, NTRK3, RBMS1, SDHC, TTC28, WSB2, YIPF4

Column: ADVS-8-2101458-s006.xlsx-S_Table_8_1_TCGA-Unnamed_1138
Caption: Supporting Table 8.1  Click here for additional data file
Genes (18): ACTB, ARHGAP11A, C6orf118, CACNB3, CD276, CEPT1, CXXC5, FAM53B, MRTFA, NANS, NUP85, OSBP2, RC3H2, REEP3, REST, ZFP90, ZNF12, ZNF398

Column: ADVS-8-2101458-s006.xlsx-S_Table_8_1_TCGA-Unnamed_1139
Caption: Supporting Table 8.1  Click here for additional data file
Genes (18): CCDC117, CD74, EFNA4, FRY, GFI1B, GPD2, ISLR, ISX, KCNA5, LMNB1, MIEF1, NCAPD3, PPA1, RAB34, RASSF9, ST13, TSPAN7, XRCC1

Column: ADVS-8-2101458-s006.xlsx-S_Table_8_1_TCGA-Unnamed_1140
Caption: Supporting Table 8.1  Click here for additional data file
Genes (17): AGER, AHR, ALDH4A1, ARF1, ATF4, CBL, CEP78, DSP, DYRK1A, EIF4E3, GBA1, GDF9, LRRC40, PPP6R1, RASD2, SIRPB1, TOB2

Column: ADVS-8-2101458-s006.xlsx-S_Table_8_1_TCGA-Unnamed_1141
Caption: Supporting Table 8.1  Click here for additional data file
Genes (17): AMZ1, AOC2, AXDND1, C19orf38, ELOC, KLHL27, LMNB2, LPCAT3, MED20, NEURL3, NUMA1, PLEKHA7, RAP1A, SCHIP1, TMPRSS6, TTLL1, ZNHIT3

Column: ADVS-8-2101458-s006.xlsx-S_Table_8_1_TCGA-Unnamed_1142
Caption: Supporting Table 8.1  Click here for additional data file
Genes (17): AKAP7, ARHGEF18, CASP6, CELSR1, FBXO9, GNB2, INPP1, NDUFA2, NDUFAF3, NUP210, PDLIM7, PPP2R3C, PRP4K, SERHL2, SNRNP27, SYNGR1, UBASH3B

Column: ADVS-8-2101458-s006.xlsx-S_Table_8_1_TCGA-Unnamed_1143
Caption: Supporting Table 8.1  Click here for additional data file
Genes (18): ARHGAP9, BMS1, C1QB, CCDC136, CYP27A1, EIF5A, HAND1, HNRNPAB, IL17REL, IQCC, KCNB1, MAFB, MCHR1, PLXNB2, PPP2R5E, SERPING1, SNN, VEZT

Column: ADVS-8-2101458-s006.xlsx-S_Table_8_1_TCGA-Unnamed_1144
Caption: Supporting Table 8.1  Click here for additional data file
Genes (16): ALDH1A1, AP3M1, B4GALNT1, CDKN3, EIF2B1, ELMO1, EXOSC8, GNMT, HDGF, HNRNPR, ICAM4, MLC1, RDX, SLC12A6, SNRNP40, TNR

Column: ADVS-8-2101458-s006.xlsx-S_Table_8_1_TCGA-Unnamed_1145
Caption: Supporting Table 8.1  Click here for additional data file
Genes (18): ANXA6, CALCB, CDKL1, FBXW10B, FES, GGCX, GTPBP3, HADH, KNSTRN, KRT8, MAN1A2, PLXNB2, TARS1, TRAF4, TRAM2, UBE2B, WBP2NL, WEE1

Column: ADVS-8-2101458-s006.xlsx-S_Table_8_1_TCGA-Unnamed_1146
Caption: Supporting Table 8.1  Click here for additional data file
Genes (16): ARHGAP39, ATP6V0A1, CITED1, ELAVL1, EXOC7, FASTKD3, HSP90B1, KRT13, LRRC28, MTMR1, PRPF6, RASAL1, SACS, TCERG1, TTC28, UBE2D2

Column: ADVS-8-2101458-s006.xlsx-S_Table_8_1_TCGA-Unnamed_1147
Caption: Supporting Table 8.1  Click here for additional data file
Genes (18): CHCHD6, DOK4, GGA2, GRK5, IL2RG, MARCKS, MPPED1, NAA50, NOP56, PGLYRP1, SIRT4, SPEF1, TMEM41B, TSPAN3, TTLL3, TUG1, TXN, WWP2

Column: ADVS-8-2101458-s006.xlsx-S_Table_8_1_TCGA-Unnamed_1148
Caption: Supporting Table 8.1  Click here for additional data file
Genes (16): AATF, ABL2, COPS7A, DLD, GALNS, H3C11, IL17RE, NIP7, PLA2G2D, RMDN3, RNF145, SPAG9, STUM, TM9SF2, TMEM79, YKT6

Column: ADVS-8-2101458-s006.xlsx-S_Table_8_1_TCGA-Unnamed_1149
Caption: Supporting Table 8.1  Click here for additional data file
Genes (18): ANXA13, C15orf40, CHAF1B, COL14A1, COMP, DBN1, DDB1, DRG2, EAF1, EHD3, MBD1, MBD4, MOV10L1, MRPL49, MSH6, ODC1, STAT1, ZBTB17

Column: ADVS-8-2101458-s006.xlsx-S_Table_8_1_TCGA-Unnamed_1150
Caption: Supporting Table 8.1  Click here for additional data file
Genes (18): AP1M2, ATP11C, CD1A, CLTB, EP400, EXOG, FYCO1, GAB4, HIP1, KAT2B, LRRC17, MAN2A1, MTARC2, NCAPH, PLCB1, PMAIP1, RGS12, WRAP53

Column: ADVS-8-2101458-s006.xlsx-S_Table_8_1_TCGA-Unnamed_1151
Caption: Supporting Table 8.1  Click here for additional data file
Genes (17): ANKRD1, COX6C, FERRY3, GATA5, HJURP, HPGDS, KIF18B, MTX2, PPP1R1A, RPL23, SLAMF8, TEFM, TRIM14, TRIP13, TUBB2A, UBB, UBE2E2

Column: ADVS-8-2101458-s006.xlsx-S_Table_8_1_TCGA-Unnamed_1152
Caption: Supporting Table 8.1  Click here for additional data file
Genes (18): CDK1, CHST10, CLDN5, COG2, GALNT7, GDF10, HYLS1, LAMB4, LRRC3B, LUC7L3, MSH6, NUDCD2, PTEN, SCP2, SRSF9, TMEM132A, TUBGCP3, VPS37B

Column: ADVS-8-2101458-s006.xlsx-S_Table_8_1_TCGA-Unnamed_1153
Caption: Supporting Table 8.1  Click here for additional data file
Genes (17): ADRB2, ATG4B, ATP6V1A, CEMIP2, EGFR, GGT1, RBMS3, RIOK3, RPS6KA1, SDHAF3, SLC30A9, SPTBN2, TERF1, TMCC2, TOM1, UBE3C, ZNF43

Column: ADVS-8-2101458-s006.xlsx-S_Table_8_1_TCGA-Unnamed_1154
Caption: Supporting Table 8.1  Click here for additional data file
Genes (17): APLNR, ARHGAP31, ATOSA, CTPS2, DMXL2, GRK2, HMGB3, HMGN4, MAN1C1, NIPSNAP1, NPHP1, PKP1, PLA2G2A, RSPH14, TMPRSS11D, TUBG1, ZNF860

Column: ADVS-8-2101458-s006.xlsx-S_Table_8_1_TCGA-Unnamed_1155
Caption: Supporting Table 8.1  Click here for additional data file
Genes (16): ARHGEF17, EMC9, ENOPH1, ESCO2, FBXO32, KCNN3, MMP7, MRPS27, PEG10, RAB36, SLAIN2, SLC22A14, SPNS1, ST3GAL3, TCTA, TDRD3

Column: ADVS-8-2101458-s006.xlsx-S_Table_8_1_TCGA-Unnamed_1156
Caption: Supporting Table 8.1  Click here for additional data file
Genes (17): ARMCX1, GPAM, GSTT1, MMP9, NDRG2, NRK, ODC1, PLAAT4, POC1A, PORCN, RAB32, RALY, SMARCAD1, SOX2, SUB1, WDR48, YAF2

Column: ADVS-8-2101458-s006.xlsx-S_Table_8_1_TCGA-Unnamed_1157
Caption: Supporting Table 8.1  Click here for additional data file
Genes (14): DGCR2, F2RL2, GABRR2, GNG7, HEXA, MXD4, OXCT1, RECQL, TAF4, TKT, TNNC1, YPEL5, ZNF318, ZNF804A

Column: ADVS-8-2101458-s006.xlsx-S_Table_8_1_TCGA-Unnamed_1158
Caption: Supporting Table 8.1  Click here for additional data file
Genes (15): ADCY3, ALOX5AP, ATF2, CDC34, CNTNAP2, COQ8A, CRYBG2, FBLN5, GLMP, HNRNPC, HOXA9, MOBP, SKAP2, USP22, ZBTB42

Column: ADVS-8-2101458-s006.xlsx-S_Table_8_1_TCGA-Unnamed_1159
Caption: Supporting Table 8.1  Click here for additional data file
Genes (15): ACE, ENTR1, GPR22, MAP1LC3B, MB, MLLT3, MYCL, NOP58, PPHLN1, PSMD1, RASGEF1A, TRIB1, UCKL1, ZBTB20, ZNF502

Column: ADVS-8-2101458-s006.xlsx-S_Table_8_1_TCGA-Unnamed_1160
Caption: Supporting Table 8.1  Click here for additional data file
Genes (14): AP3S2, CDC123, CUL3, ENTPD3, ITPRIP, LCP1, MMP2, NOL11, PLK2, SZRD1, TMEM120A, ZGPAT, ZMYND11, ZNF501

Column: ADVS-8-2101458-s006.xlsx-S_Table_8_1_TCGA-Unnamed_1161
Caption: Supporting Table 8.1  Click here for additional data file
Genes (14): ABCB1, DCDC2, DPT, EIF2AK1, IPO5, KIF15, LIN7C, MMP9, MRPL45, PIM2, PROSER1, TAX1BP3, TLE6, VEGFB

Column: ADVS-8-2101458-s006.xlsx-S_Table_8_1_TCGA-Unnamed_1162
Caption: Supporting Table 8.1  Click here for additional data file
Genes (16): C11orf58, DDT, ELF4, FDXR, KLHL18, KMT2A, MDH1B, NFAM1, PBXIP1, PCBP1, PCMT1, PNO1, TAF10, TMEM167A, TNFAIP1, VHL

Column: ADVS-8-2101458-s006.xlsx-S_Table_8_1_TCGA-Unnamed_1163
Caption: Supporting Table 8.1  Click here for additional data file
Genes (15): ADAM17, AK2, CBX1, CCNB1, CHMP1A, DEAF1, FBXO46, GTF2A1, MLANA, P4HTM, PDLIM4, PLK1, PTGES2, STAR, SUB1

Column: ADVS-8-2101458-s006.xlsx-S_Table_8_1_TCGA-Unnamed_1164
Caption: Supporting Table 8.1  Click here for additional data file
Genes (16): ARC, ARNT, ASH1L, CALB2, CNR1, ETS2, EXOSC8, LCTL, MSH6, MSN, RBM5, SHISAL1, STX7, TNFSF13B, VPS13B, WFDC2

Column: ADVS-8-2101458-s006.xlsx-S_Table_8_1_TCGA-Unnamed_1165
Caption: Supporting Table 8.1  Click here for additional data file
Genes (14): ANKRD22, ATP11B, ATXN7L3, BEGAIN, COL16A1, DDR2, GPR3, KCTD6, KIAA0232, PDHX, PHF21B, RTN4, TFB2M, TUBG1

Column: ADVS-8-2101458-s006.xlsx-S_Table_8_1_TCGA-Unnamed_1166
Caption: Supporting Table 8.1  Click here for additional data file
Genes (16): AMDHD1, ARAP2, ARID2, BMP8B, EEF1A1, FBH1, PFKM, PPIG, RCN3, RECK, REL, SNTN, TTC9, UBAP2, WNT7B, ZNF195

Column: ADVS-8-2101458-s006.xlsx-S_Table_8_1_TCGA-Unnamed_1167
Caption: Supporting Table 8.1  Click here for additional data file
Genes (15): APBB2, ATXN7, C19orf25, CASP7, GPD2, IL1RN, MASP1, MEIS1, PARP11, PSMC3IP, SNX16, SPSB2, SRSF11, WBP4, ZNF274

Column: ADVS-8-2101458-s006.xlsx-S_Table_8_1_TCGA-Unnamed_1168
Caption: Supporting Table 8.1  Click here for additional data file
Genes (15): CAPRIN1, CKAP2, CYP27B1, EPPIN, FGD3, HTR1F, IL18BP, MYO1A, NR2C2, PHF21A, RASA3, RWDD2B, SKP2, SLC2A10, TCEAL1

Column: ADVS-8-2101458-s006.xlsx-S_Table_8_1_TCGA-Unnamed_1169
Caption: Supporting Table 8.1  Click here for additional data file
Genes (13): ADK, ARHGEF6, BAGE, EPHA6, EXOSC3, KCNJ6, LRTOMT, MAD2L1, PRPS1, RPIA, SMG1, TMEM107, XPO1

Column: ADVS-8-2101458-s006.xlsx-S_Table_8_1_TCGA-Unnamed_1170
Caption: Supporting Table 8.1  Click here for additional data file
Genes (15): ABCF1, CDKN1A, CLIC1, FANCM, HTR4, KIF21B, MARCKSL1, NCOA1, NIBAN2, NIPAL3, NUFIP1, OR5H1, POLE3, TMEM134, TYMP

Column: ADVS-8-2101458-s006.xlsx-S_Table_8_1_TCGA-Unnamed_1171
Caption: Supporting Table 8.1  Click here for additional data file
Genes (15): ANKRD17, APP, ISG15, ITGB3BP, JUND, KRT20, MCUB, OR5H14, PDZRN3, PPP2R5E, RAPGEF2, TNNI2, TRNT1, TXN, UBE3D

Column: ADVS-8-2101458-s006.xlsx-S_Table_8_1_TCGA-Unnamed_1172
Caption: Supporting Table 8.1  Click here for additional data file
Genes (16): ANKRD35, DFFA, FANCF, GLMN, H2AZ1, H3C2, HOXD13, LRRN1, NBEAL2, NDUFAF4, OR5K4, PTGR1, PTK2B, SH3GL3, TUBA1A, WDFY4

Column: ADVS-8-2101458-s006.xlsx-S_Table_8_1_TCGA-Unnamed_1173
Caption: Supporting Table 8.1  Click here for additional data file
Genes (16): CCNG2, CFLAR, COL8A1, CREB3L2, DDA1, EFS, ERBIN, GATA3, GPN3, GSN, IFNW1, IFT38, IRAK2, RPL10A, SNAP25, VCPIP1

Column: ADVS-8-2101458-s006.xlsx-S_Table_8_1_TCGA-Unnamed_1174
Caption: Supporting Table 8.1  Click here for additional data file
Genes (13): AJUBA, BRCC3, EPS8, FOXS1, HNF4A, LDHC, LMO2, PPARG, RER1, RRN3, RSPH1, ST8SIA4, TBC1D23

Column: ADVS-8-2101458-s006.xlsx-S_Table_8_1_TCGA-Unnamed_1175
Caption: Supporting Table 8.1  Click here for additional data file
Genes (15): ATR, CAND2, CAPG, CASK, CLIC1, CYP24A1, IGSF6, IRF8, LTA, POLR2B, SHISA8, TMEM131L, TMEM45A, TOX, WAS

Column: ADVS-8-2101458-s006.xlsx-S_Table_8_1_TCGA-Unnamed_1176
Caption: Supporting Table 8.1  Click here for additional data file
Genes (16): BIRC5, CBX8, CPSF6, DZIP3, FOXD1, GRIK1, HDAC11, HGF, INTS9, KCTD12, ME1, MUC2, PSMG1, RPTN, SLC9A6, TRPV2

Column: ADVS-8-2101458-s006.xlsx-S_Table_8_1_TCGA-Unnamed_1177
Caption: Supporting Table 8.1  Click here for additional data file
Genes (16): CIITA, CRACDL, ETNK1, FBLN2, FHL2, GTF2A2, MRPS31, PKIB, PTPRF, SEMA6D, SENP1, SERPINA11, SF3A3, TBC1D31, TIMM29, TRAT1

Column: ADVS-8-2101458-s006.xlsx-S_Table_8_1_TCGA-Unnamed_1178
Caption: Supporting Table 8.1  Click here for additional data file
Genes (16): ADAMTS7, AKIRIN2, CD7, CDKN1C, COLQ, EPB41L2, EXOSC2, FAM76A, H3C4, KCNH8, LARGE1, NECTIN3, NUP62, TMEM144, TNFRSF10D, ZDHHC6

Column: ADVS-8-2101458-s006.xlsx-S_Table_8_1_TCGA-Unnamed_1179
Caption: Supporting Table 8.1  Click here for additional data file
Genes (16): ABHD10, CCDC71L, CHKB, COXFA4L3, CUL9, EGLN1, EGR4, KIF2A, LRRC37B, MEF2A, METAP2, NFE2L2, PLEKHG5, ZBTB7B, ZCWPW2, ZNF350

Column: ADVS-8-2101458-s006.xlsx-S_Table_8_1_TCGA-Unnamed_1180
Caption: Supporting Table 8.1  Click here for additional data file
Genes (15): CCDC117, CCT6A, CXCL16, DHX9, DRC2, HNF1A, HNRNPL, IFI44L, IQGAP2, NCAPG, PANK1, RXYLT1, SET, SLC13A3, TAGLN3

Column: ADVS-8-2101458-s006.xlsx-S_Table_8_1_TCGA-Unnamed_1181
Caption: Supporting Table 8.1  Click here for additional data file
Genes (15): ARID3A, ASF1A, CBFB, CLIP4, DICER1, DIMT1, GINS1, GTF2E1, IDE, KCNJ2, LY86, MAPK12, MUC5AC, RPLP0, SRSF10

Column: ADVS-8-2101458-s006.xlsx-S_Table_8_1_TCGA-Unnamed_1182
Caption: Supporting Table 8.1  Click here for additional data file
Genes (16): ARCN1, CCR6, CENPH, CHL1, CSTA, CYLD, FNBP4, KCNN2, LARS2, LIMA1, MRC2, MYRIP, NRBP2, NUDCD1, SH2B3, STK26

Column: ADVS-8-2101458-s006.xlsx-S_Table_8_1_TCGA-Unnamed_1183
Caption: Supporting Table 8.1  Click here for additional data file
Genes (14): ARL1, C2CD4B, CCNB2, CNTN6, CRISPLD2, DTX3L, FDPS, HLA-DMB, IER3, OTUD6B, RAP1GDS1, TOR1AIP1, TRAF4, ZNF662

Column: ADVS-8-2101458-s006.xlsx-S_Table_8_1_TCGA-Unnamed_1184
Caption: Supporting Table 8.1  Click here for additional data file
Genes (16): ARHGAP17, CD37, HNRNPD, IGF2, KCNQ1, MND1, MVP, NEK11, PSMA6, PSMC3IP, RALBP1, SEC23IP, SLC6A4, TASP1, ZNF264, ZNF35

Column: ADVS-8-2101458-s006.xlsx-S_Table_8_1_TCGA-Unnamed_1185
Caption: Supporting Table 8.1  Click here for additional data file
Genes (16): APBB1, ATP5PD, CHTOP, CLEC3B, CORO1A, IGBP1, IL1RAP, IL20RB, KCNG3, MCM7, MGME1, PRRT3, SLC6A6, SPATA13, ST3GAL5, VSIR

Column: ADVS-8-2101458-s006.xlsx-S_Table_8_1_TCGA-Unnamed_1186
Caption: Supporting Table 8.1  Click here for additional data file
Genes (16): AADACL2, ABCB7, CXCR6, ECD, GZMH, HPS6, KITLG, MOAP1, PCLAF, PIK3R1, PRSS1, RB1CC1, SCGB2A1, TMEM167B, USP6NL, VAMP8

Column: ADVS-8-2101458-s006.xlsx-S_Table_8_1_TCGA-Unnamed_1187
Caption: Supporting Table 8.1  Click here for additional data file
Genes (16): CCL4, CCR3, FBXO44, GTF2I, KCNIP1, MME, PAIP1, PIP4P1, PLCL2, POLE2, PRMT7, RBM3, SERPINB13, SGPL1, SLC25A46, TMEM91

Column: ADVS-8-2101458-s006.xlsx-S_Table_8_1_TCGA-Unnamed_1188
Caption: Supporting Table 8.1  Click here for additional data file
Genes (15): AFF1, BBLN, BRD7, CARM1, CCR5, CDC5L, EPB41, GFPT1, KLC3, MAP2K2, PCLAF, RO60, TRAF5, TSC22D4, VSIR

Column: ADVS-8-2101458-s006.xlsx-S_Table_8_1_TCGA-Unnamed_1189
Caption: Supporting Table 8.1  Click here for additional data file
Genes (16): BLM, BTF3L4, C1QBP, CDC42BPA, CUEDC2, FAM229B, FNIP2, GPR137B, ITIH1, KL, LDHB, NUDC, POLR3A, SERPINI1, SH2B3, SKIC8

Column: ADVS-8-2101458-s006.xlsx-S_Table_8_1_TCGA-Unnamed_1190
Caption: Supporting Table 8.1  Click here for additional data file
Genes (15): ATF1, ATP5MG, BEX3, CCL3, CRP, CSNK2A1, FNDC3B, HS2ST1, HSPA4L, INSR, MSRA, PGAP3, PKMYT1, ST13, SYNPR

Column: ADVS-8-2101458-s006.xlsx-S_Table_8_1_TCGA-Unnamed_1191
Caption: Supporting Table 8.1  Click here for additional data file
Genes (15): CD59, IRAK4, MAGI1, MTERF3, MYL12B, NAALADL2, NQO1, NUP155, OR5H6, PPP2R5D, PTK2, RNF126, SLC4A1AP, TCEAL3, TCF3

Column: ADVS-8-2101458-s006.xlsx-S_Table_8_1_TCGA-Unnamed_1192
Caption: Supporting Table 8.1  Click here for additional data file
Genes (14): CD28, CEP43, GPR15, HOOK1, NIFK, NME5, PLCD3, PSMD10, RAC1, SLA, SNRPA1, STAT5A, VPS11, ZNF639

Column: ADVS-8-2101458-s006.xlsx-S_Table_8_1_TCGA-Unnamed_1193
Caption: Supporting Table 8.1  Click here for additional data file
Genes (15): ATP11B, CMTM6, CYP2C18, DUT, EPRS1, HAAO, PCBD1, PLCL1, POLR2B, PSMB8, STMN1, TMC6, WLS, ZNF93, ZPLD1

Column: ADVS-8-2101458-s006.xlsx-S_Table_8_1_TCGA-Unnamed_1194
Caption: Supporting Table 8.1  Click here for additional data file
Genes (15): BCAN, DDC, FITM2, GNE, KLHL24, LIG1, MMP27, NMNAT2, PLCXD2, QPCT, RCL1, RPS27, SEC24D, SRRM1, STX7

Column: ADVS-8-2101458-s006.xlsx-S_Table_8_1_TCGA-Unnamed_1195
Caption: Supporting Table 8.1  Click here for additional data file
Genes (15): AMBRA1, BCLAF1, CTSC, CYTL1, GFPT2, IDUA, LRRN3, NOLC1, P2RX1, PKIB, PLA2G4C, PTPN2, SENP2, WDR54, ZDHHC23

Column: ADVS-8-2101458-s006.xlsx-S_Table_8_1_TCGA-Unnamed_1196
Caption: Supporting Table 8.1  Click here for additional data file
Genes (15): CCR8, CPAP, CUL4A, FBN1, FH, INSIG2, MCTS1, PHLPP2, POM121, PRKCG, REXO1, ST6GAL1, TES, TEX55, USP33

Column: ADVS-8-2101458-s006.xlsx-S_Table_8_1_TCGA-Unnamed_1197
Caption: Supporting Table 8.1  Click here for additional data file
Genes (14): CD84, CXCR4, FLII, GSTT4, KALRN, KIF6, KLC4, METTL4, MRPS14, MTMR7, POLR2H, SIRT7, SLC12A6, SPG21

Column: ADVS-8-2101458-s006.xlsx-S_Table_8_1_TCGA-Unnamed_1198
Caption: Supporting Table 8.1  Click here for additional data file
Genes (13): CYBA, DNAJB9, EFCC1, F11R, FAM43A, HELZ, KPNA4, MTCH2, P3H4, PRAF2, RPL30, RPL35, XRCC5

Column: ADVS-8-2101458-s006.xlsx-S_Table_8_1_TCGA-Unnamed_1199
Caption: Supporting Table 8.1  Click here for additional data file
Genes (14): ATP5PO, CASP8AP2, CHEK2, CWF19L2, GOLIM4, MCL1, NDFIP2, PPP2R3A, PPP3CA, PRR18, SEC22B, SPEG, SRD5A1, ZNF697

Column: ADVS-8-2101458-s006.xlsx-S_Table_8_1_TCGA-Unnamed_1200
Caption: Supporting Table 8.1  Click here for additional data file
Genes (15): AGTR1, ALYREF, EFTUD2, ITPR3, LMLN, MLPH, MRPS31, NDFIP1, PARP16, RIMS2, RPL39, RUVBL1, SLC20A1, TRAF3IP2, WEE1

Column: ADVS-8-2101458-s006.xlsx-S_Table_8_1_TCGA-Unnamed_1201
Caption: Supporting Table 8.1  Click here for additional data file
Genes (14): CAPZA1, CPA3, FUT7, GPR18, HAT1, HOXC6, NFYA, P2RY6, PDCD2, SESN1, TRAP1, TTLL13, ZC3H4, ZCCHC8

Column: ADVS-8-2101458-s006.xlsx-S_Table_8_1_TCGA-Unnamed_1202
Caption: Supporting Table 8.1  Click here for additional data file
Genes (15): BCAT1, CD63, DZIP1L, EFCAB7, ESR2, GPX8, KCNMB2, PRMT5, SNRPG, SRSF7, SSBP1, TASOR, TMPO, TRPC1, XPC

Column: ADVS-8-2101458-s006.xlsx-S_Table_8_1_TCGA-Unnamed_1203
Caption: Supporting Table 8.1  Click here for additional data file
Genes (14): ABCF2, ACAP2, ARHGAP10, ATP6V0A2, DPH3, MGAT4B, PTMA, RASSF8, RECQL, STK10, TFF1, TGM1, UBAP2L, UBE2E3

Column: ADVS-8-2101458-s006.xlsx-S_Table_8_1_TCGA-Unnamed_1204
Caption: Supporting Table 8.1  Click here for additional data file
Genes (13): AFG2B, CLDN3, CPT1A, DKC1, GSTM3, MCUR1, NEK10, NONO, PLAGL2, PLK2, RNF2, SLC13A2, SLC35E1

Column: ADVS-8-2101458-s006.xlsx-S_Table_8_1_TCGA-Unnamed_1205
Caption: Supporting Table 8.1  Click here for additional data file
Genes (15): AZI2, C1orf54, CDCA4, DOP1B, FCHSD2, NFATC1, RAD52, RBM42, SLC1A4, SPAG5, TAFA5, TJAP1, TMEM128, TPRG1, UGT2B15

Column: ADVS-8-2101458-s006.xlsx-S_Table_8_1_TCGA-Unnamed_1206
Caption: Supporting Table 8.1  Click here for additional data file
Genes (14): ARHGAP21, CDC42, CRYZL1, EDEM1, EPM2AIP1, LRRC8B, NEU2, OLFM4, PCTP, PLA2G10, PMPCB, RIMOC1, SEC62, UBR2

Column: ADVS-8-2101458-s006.xlsx-S_Table_8_1_TCGA-Unnamed_1207
Caption: Supporting Table 8.1  Click here for additional data file
Genes (14): ANLN, BRD8, CEBPA, CNTN1, CYCS, CYTIP, FAM32A, PCCB, PLCD1, SIGIRR, TXNDC15, USP1, ZNF267, ZNF473

Column: ADVS-8-2101458-s006.xlsx-S_Table_8_1_TCGA-Unnamed_1208
Caption: Supporting Table 8.1  Click here for additional data file
Genes (15): BSCL2, GORASP1, GRIP2, MAP6, MED17, OXA1L, PAK3, PCNA, PLSCR3, PPP2CA, PPP4R1, TMIGD1, TOE1, TREML2, ZDHHC6

Column: ADVS-8-2101458-s006.xlsx-S_Table_8_1_TCGA-Unnamed_1209
Caption: Supporting Table 8.1  Click here for additional data file
Genes (15): AGO1, CDC25C, HLTF, LIG3, LZTFL1, MRPL41, PDX1, PPIG, SEH1L, SGSH, SLC4A7, TAC1, TMBIM1, UBTD1, VAMP5
